Paper: PMC11106961
Gene lists read by software from the paper's tables and supplementary files (Rummagene). Names were converted to human gene symbols, whatever the organism studied; row order is not kept.

Column: 12964_2024_1619_MOESM1_ESM.docx-1-Downregulated
Genes (12): MOS MUC2 NELL1 FGF4 CLCA1 SOX1 DMRTB1 METTL21C PHOX2A PAK5 PCSK1 SST
